Gene lists read by software from the paper's tables and supplementary files (Rummagene). Names were converted to human gene symbols, whatever the organism studied; row order is not kept.

Genes (1670): AAK1, AARS1, ABCB6, ABCF3, ABHD1, ABHD12, ABHD14A, ABHD15, ABHD17C, ABT1, ACAP2, ACE, ACKR4, ACO2, ACOT1, ACOT4, ACP2, ACSS1, ACTR1A, ACTR1B, ACVR2B, ACYP2, ADAM10, ADAM15, ADAMTSL4, ADARB1, ADCY3, ADCY6, ADD1, ADH1A, ADK, ADORA2B, ADPGK, AFF3, AGBL2, AGBL4, AGER, AGMAT, AHSP, AKIP1, AKIRIN1, AKTIP, ALCAM, ALDH2, ALDH6A1, ALG3, ALKAL2, ALKBH3, AMFR, AMHR2, AMIGO1, AMN, AMT, ANAPC4, ANGPTL1, ANGPTL7, ANKDD1B, ANKK1, ANKLE2, ANKRD10, ANKRD13B, ANKRD26, ANKRD29, ANKRD31, ANKRD45, ANKRD54, ANKS1A, ANKS6, ANO10, ANO3, ANTXR2, AP1G1, AP1S1, AP2A2, AP3B1, AP3M1, APC, APEH, APH1A, APMAP, APOBEC2, APOBR, APOD, AQP5, ARAP1, ARFGAP2, ARFGEF2, ARG1, ARHGAP1, ARHGDIG, ARHGEF26, ARHGEF7, ARIH2, ARL14EP, ARL3, ARL8A, ARLN, ARMC5, ARPC1A, ARPC3, ARPP21, ARVCF, AS3MT, ASB16, ASCC3, ASCL2, ASIC1, ASIC3, ASIP, ASPHD1, ASPM, ASTE1, ASTN1, ATF4, ATF6B, ATG13, ATG9A, ATL3, ATP13A1, ATP2A1, ATP2A2, ATP2B1, ATP5MC1, ATP5MC2, ATP5MF, ATP6V0A2, ATP6V1E2, ATP8B3, ATP9A, ATRIP, ATXN1L, ATXN2L, ATXN3, ATXN7L2, AXIN1, B3GNT4, B3GNT9, BACE2, BAG5, BAIAP2, BAIAP3, BAK1, BANF1, BAP1, BARX1, BBS4, BCDIN3D, BCKDK, BCL2, BCL2L13, BCL7A, BCL7C, BCS1L, BDNF, BEND6, BEND7, BGLAP, BID, BKGD, BLK, BLMH, BLOC1S1, BLOC1S3, BLTP3A, BMAL1, BMP8A, BMPR1A, BNIPL, BOLA2, BORCS7, BPTF, BRAP, BRINP1, BRWD1, BSN, BTBD2, BTBD7, BTN2A2, BTN3A2, BUD13, C15orf61, C17orf107, C18orf54, C19orf73, C1QA, C1QBP, C1QTNF12, C1QTNF4, C1orf56, C2orf69, C3orf18, C3orf38, C3orf62, C4B, C5orf47, C6orf15, C6orf58, C6orf62, CACNB3, CAD, CADM1, CADM2, CALCOCO2, CALML6, CAMK1G, CAMKK2, CAMKMT, CAMKV, CAMTA1, CAMTA2, CARF, CASKIN1, CAST, CATSPERZ, CBLC, CBX1, CBX4, CBX8, CCDC146, CCDC17, CCDC171, CCDC47, CCDC57, CCDC68, CCDC92, CCDC93, CCHCR1, CCL19, CCL24, CCL28, CCM2, CCNE1, CCNL1, CCNT2, CCS, CCT3, CD151, CD2BP2, CDC42BPG, CDC42SE1, CDCP1, CDH3, CDH7, CDHR4, CDIP1, CDIPT, CDK11A, CDK5RAP3, CELF1, CEND1, CENPC, CENPE, CENPO, CENPP, CEP120, CEP20, CERCAM, CERT1, CFAP119, CFAP251, CFAP276, CFAP73, CFAP74, CFB, CFL1, CGGBP1, CHADL, CHFR, CHID1, CHMP3, CHMP6, CHPF, CHRNE, CHST10, CHST8, CIB4, CILP2, CIP2A, CISD2, CIZ1, CKAP5, CKB, CLCN2, CLDN23, CLDN9, CLEC18A, CLEC18B, CLEC18C, CLIC1, CLIP1, CLN6, CLVS1, CMIP, CMTR2, CNGB3, CNNM2, CNOT12, CNOT9, CNPY4, CNRIP1, CNTNAP1, COA8, COBLL1, COG4, COG8, COL16A1, COMMD10, COMMD3, COMP, COPG2, COQ10A, COQ10B, COQ4, CORO1A, CORO6, COX14, COX8C, CPD, CPNE3, CPNE4, CPSF4, CPXM1, CRACR2B, CREB1, CRIPT, CRLF1, CRTC1, CRYBA1, CSK, CSNK1G2, CSNK1G3, CSNK2B, CSPG5, CSRNP3, CST7, CSTPP1, CTBP2, CTF1, CTNNB1, CTSB, CTSF, CTSW, CTTN, CUEDC1, CUTA, CXXC5, CYBRD1, CYP17A1, CYP19A1, CYP1A1, CYP27A1, CYP2D6, CYP3A5, CYP3A7, CYP46A1, DAG1, DCAF12, DCAF16, DCAF4, DCST2, DCUN1D4, DDAH2, DDR1, DDX27, DDX42, DDX55, DEFB134, DENND1A, DGKG, DHFR2, DHODH, DHRS11, DHX16, DHX36, DHX8, DIABLO, DIS3L, DMWD, DMXL2, DNAH1, DNAH10, DNAH3, DNAJB4, DNAJC11, DNAJC16, DNAJC27, DNAJC5G, DNALI1, DNASE1, DNASE2, DNMT3A, DOC2A, DOCK3, DPF3, DPY19L4, DPYD, DPYS, DPYSL4, DPYSL5, DRC10, DRC12, DRC2, DTNB, DUS1L, DUSP26, DUSP29, DUSP7, DYNC1I2, DZIP1, DZIP3, ECE2, ECM1, EDEM2, EEF2, EFCAB5, EFEMP1, EFEMP2, EFNA5, EFR3B, EIF3C, EIF3CL, EIF5, ELMO3, ELP6, EMILIN1, ENDOV, ENPP5, ENTPD4, ENTPD6, ERAP1, ERBB4, ERCC8, ERI1, ERI2, ERP44, ESRP1, ETF1, ETS2, ETV5, EVI5, EXOG, EXOSC10, EXOSC6, F2, FAAH, FAF1, FAIM2, FAM114A2, FAM131A, FAM167A, FAM169A, FAM178B, FAM180B, FAM184A, FAM216A, FAM219B, FAM222B, FAM228A, FAM228B, FAM43A, FAM53C, FAM86B2, FANCL, FASN, FBF1, FBRS, FBXL15, FBXL18, FBXL4, FBXO21, FDFT1, FEM1B, FER, FERMT1, FEZ2, FHIP1A, FIBP, FIGNL1, FKBP11, FKBP2, FKBP8, FKBPL, FKRP, FLOT1, FLRT1, FLT3, FLYWCH2, FNBP4, FNDC5, FNTA, FOXG1, FPGT, FRS3, FSHR, FTO, FTSJ3, FUBP1, FUCA1, FUS, FZD2, GAB2, GABPB2, GAL, GAL3ST3, GALC, GALK1, GALNT10, GALNT4, GATA4, GATD1, GBA1, GBE1, GBF1, GBX2, GCAT, GCNT4, GDE1, GDPD3, GFPT1, GGNBP2, GGT7, GID8, GIN1, GINS1, GIPC2, GIPC3, GIT1, GLB1L, GLRX, GLTP, GLYCTK, GMPPB, GNAT1, GNB1, GNB2, GNL1, GNL3, GOLGA7B, GOLPH3L, GOSR1, GP1BA, GPANK1, GPC1, GPI, GPN1, GPN3, GPR137, GPR61, GPR62, GPRC5B, GPS1, GPX1, GRAMD2A, GRB14, GRIA1, GRID1, GRIK2, GRIK5, GRM2, GRM4, GSAP, GSDMA, GSK3B, GSTM1, GSTM2, GTF2H1, GTF2I, GTF2IRD2, GTF2IRD2B, GTF3A, GYG1, H1-2, H1-6, H2AC11, H2AZ2, H2BC15, H2BC5, HACD2, HAPLN4, HBQ1, HCAR1, HCRTR1, HEG1, HEMK1, HEY2, HFE, HHIP, HHLA2, HINFP, HINT1, HIP1, HIP1R, HLA-B, HLA-C, HLA-DMA, HLA-DMB, HLA-DPA1, HLA-DPB1, HLA-DQA1, HLA-DQB1, HLA-DRB1, HLA-E, HMBS, HMGA1, HMGCR, HMGN1, HOGA1, HOMER3, HOMEZ, HOXA2, HOXA4, HOXB3, HOXB4, HOXB5, HOXB7, HP, HPCA, HPD, HPR, HRAS, HSD17B12, HSD17B8, HSD3B7, HSPA1L, HTR3C, HYAL1, HYAL3, HYPK, ICA1L, ICAM1, IER3IP1, IFRD2, IFT27, IFT38, IFT57, IFT81, IGDCC4, IGF1R, IGF2BP1, IGHMBP2, IGLON5, IHO1, IK, IKZF4, IL12RB1, IL1R2, IL20RB, IL27, IL32, IL34, ILRUN, IMP3, INCA1, INKA1, INKA2, INO80E, INPP5K, INSL3, INSYN1, INTS11, INVS, IP6K1, IP6K2, IP6K3, IQCH, IQCK, IQGAP2, IRF7, IRX3, ISLR2, ITGA11, ITGAM, ITGAX, ITGB6, ITIH3, ITIH4, ITPR3, JAZF1, KAT7, KAT8, KCNB2, KCNJ11, KCNJ12, KCNJ3, KCNK3, KCNK7, KCNN3, KCTD10, KCTD13, KCTD15, KCTD8, KDM1A, KDM2B, KDM3A, KDM6B, KHDC1L, KHDRBS1, KIF2C, KIF3B, KLC1, KLC2, KLF1, KLF14, KLF16, KLHDC10, KLHDC8B, KLHL17, KLHL21, KLHL24, KLHL26, KLHL27, KLHL5, KMT5A, KNOP1, KNTC1, KPNA2, KRABD5, KRT31, KRTAP10-6, KRTAP12-2, KRTAP12-3, KRTAP17-1, KXD1, KYNU, L1TD1, L3MBTL2, L3MBTL3, LACTBL1, LAMA3, LAMTOR5, LAT, LCMT2, LCN2, LEMD2, LEO1, LFNG, LGR4, LGSN, LHCGR, LIMD1, LIMD2, LIN7C, LMAN1, LMBR1L, LMOD1, LMX1B, LNPEP, LONRF2, LOXL4, LPAR2, LPAR3, LRCOL1, LRFN2, LRP1B, LRP3, LRP4, LRRC1, LRRC25, LRRC41, LRRC43, LRRC56, LRRC8A, LSM12, LSM2, LSM4, LSM7, LST1, LTBP3, LUC7L, LURAP1, LY6G5C, LYPD2, LYRM4, LYSMD1, LYSMD2, LYSMD3, LYZ, LZTS2, MACF1, MADD, MAFF, MAK16, MALRD1, MAML3, MANBA, MANBAL, MAP1LC3A, MAP2K1, MAP2K2, MAP2K5, MAP3K3, MAP3K7CL, MAP4, MAP4K2, MAP6D1, MAPDA, MAPK3, MAPK6, MAPK8IP3, MAPKAPK3, MARK2, MARK3, MASP2, MAST1, MAST2, MAST3, MASTL, MC4R, MCPH1, MCRS1, MDFIC, MDH2, MDK, ME1, MEAF6, MED20, MED23, MED24, MEF2C, MEI1, MEN1, METTL21A, MFAP1, MFAP2, MFAP3, MFHAS1, MGA, MIB2, MICA, MICB, MIDEAS, MINK1, MLLT11, MLXIP, MLXIPL, MMEL1, MMP16, MMP19, MMP23B, MMP24, MMS22L, MON1A, MPI, MPV17L2, MRAS, MRGPRD, MRGPRF, MRM1, MRM2, MRPL21, MRPL28, MRPL38, MRPS21, MRPS9, MRTFA, MSRA, MST1, MST1R, MTCH2, MTCL3, MTERF2, MTIF3, MTMR9, MTOR, MUC21, MUC6, MUSTN1, MVP, MYADML2, MYBPC3, MYBPHL, MYH15, MYH7B, MYO19, MYO5C, N4BP2L2, NAALAD2, NAALADL1, NADK, NANP, NASP, NATD1, NBEAL2, NBPF1, NBR1, NCAN, NCAPG, NCF1, NCK1, NCKAP5L, NCKIPSD, NCOA1, NCOA6, NCOR1, NCR3LG1, NDN, NDST2, NDUFA13, NDUFAF1, NDUFAF3, NDUFS3, NDUFS5, NEGR1, NEIL2, NEK4, NEK5, NEK6, NEK8, NELFE, NEO1, NEURL1, NEXN, NFAM1, NFAT5, NFATC2IP, NFATC3, NFIL3, NFKBIL1, NFS1, NFU1, NHSL3, NICN1, NIM1K, NINJ2, NINL, NIP7, NISCH, NKAPL, NLRX1, NME4, NME6, NNAT, NOB1, NOC2L, NOL4L, NOLC1, NOTCH4, NOXA1, NPAS4, NPC1, NPIPB11, NPIPB6, NPIPB7, NPIPB9, NPLOC4, NPRL2, NPTX1, NPW, NQO1, NR1H3, NRAP, NRBF2, NRBP2, NRG1, NRM, NRN1, NRXN2, NRXN3, NSFL1C, NSG2, NSRP1, NSUN3, NT5C2, NT5DC2, NTAN1, NUCKS1, NUDCD3, NUDT3, NUP160, NUP210, NUP88, NUPR1, OBSL1, OGFOD1, OLFM4, OPN4, OR1L8, OR2B8, ORAI1, ORAI3, OTX1, OVOL1, OXCT2, OXER1, P2RX2, PABPC1L, PABPC4, PACRG, PACS1, PAM16, PAN2, PAPLN, PARD6A, PARP6, PATJ, PAX4, PBRM1, PBX3, PBXIP1, PCCB, PCDH17, PCDHGC5, PCGF5, PCMTD2, PCNX3, PCSK1, PCSK4, PDCD11, PDCL3, PDE1C, PDE2A, PDE4A, PDE4C, PDE6B, PDE6D, PDIA2, PDILT, PDPR, PDS5B, PDXDC1, PDZD7, PDZK1IP1, PDZRN4, PEF1, PELI3, PEPD, PFN4, PGAM5, PGAP6, PGBD1, PGPEP1, PHC2, PHETA1, PHF13, PHKG2, PHRF1, PI4K2B, PIAS1, PIDD1, PIGF, PIGW, PIH1D2, PIK3C3, PIK3R2, PIP5K1C, PJA2, PKHD1, PKMYT1, PKP1, PLA2G15, PLA2G4B, PLA2G6, PLAAT5, PLB1, PLCB3, PLCB4, PLCD4, PLCH2, PLCL1, PLCZ1, PLD2, PLEKHA5, PLEKHN1, PLGLB1, PLXNB1, PM20D1, PMS2, PNMA8A, PNPLA2, PNPO, POC1B, POC5, POFUT3, POGZ, POLA2, POLI, POLK, POLL, POLR1C, POLR1G, POLR2L, POM121, POM121C, POMC, POU2F2, POU5F1, POU6F1, PPARG, PPFIA3, PPL, PPM1K, PPM1M, PPP1CB, PPP1R13B, PPP1R14B, PPP1R18, PPP1R35, PPP1R3A, PPP1R3B, PPP2R3A, PPP4C, PPRC1, PRAG1, PRDX5, PRDX6, PREPL, PRKAG1, PRKAG3, PRKCB, PRKN, PRMT6, PRMT7, PROS1, PRPF38B, PRPF4, PRPF40B, PRPH, PRPH2, PRR13, PRR14, PRR3, PRRC2C, PRRT1, PRRT2, PRSS16, PRSS36, PRSS50, PRSS53, PRSS55, PRSS8, PRUNE1, PRXL2B, PSD2, PSMB7, PSMB9, PSMC3, PSMD3, PSME3, PSMG1, PSORS1C1, PSORS1C2, PSRC1, PTAFR, PTBP2, PTCD1, PTGFR, PTK2B, PTPMT1, PTPRJ, PTPRN, PTRHD1, PUS1, PYDC1, PYGB, PYGM, QPRT, QRICH1, R3HCC1L, RAB24, RAB27B, RAB29, RAB2A, RAB3A, RAB5B, RABEP1, RABEP2, RAC1, RAC3, RACGAP1, RAD9B, RALY, RALYL, RAMAC, RANBP17, RANGAP1, RAP2A, RAPGEFL1, RAPSN, RASL11B, RASSF1, RBBP6, RBM12B, RBM5, RBM6, RBPMS2, RCAN2, RCC1L, RCN1, RCOR2, RDH5, REEP2, REEP3, REEP5, REG1B, RELB, RESP18, RETNLB, REV1, REXO1, RFT1, RFTN2, RGL2, RGP1, RGPD1, RGS17, RGS19, RHBDD1, RHEBL1, RHOF, RILPL1, RILPL2, RIMS1, RIN1, RIT1, RITA1, RMC1, RMDN1, RND2, RNF103, RNF122, RNF123, RNF146, RNF19B, RNF40, RNPEP, ROGDI, RP1L1, RPAIN, RPAP2, RPGRIP1L, RPL12, RPL5, RPLP2, RPP25, RPP25L, RPS10, RPS18, RPS26, RPS6KA5, RPTOR, RPUSD1, RRN3, RSRC1, RSRC2, RTN1, RTN4, RTN4RL1, S100PBP, SACK1F, SAE1, SAPCD1, SAR1B, SBK1, SCAMP1, SCAMP2, SCAMP4, SCAND1, SCAPER, SCG3, SCIMP, SCN2A, SCRN2, SEC16B, SEC22C, SELENOI, SELENOP, SEMA3F, SEMA4D, SEMA6C, SEMA6D, SEMA7A, SENP2, SENP3, SEPHS2, SERPINA1, SERPINC1, SERPINF1, SETD1A, SEZ6L2, SF3B3, SF3B6, SFI1, SFMBT1, SFXN2, SGCB, SGF29, SGSM3, SH2B1, SH2B3, SH3YL1, SHISA4, SHISA5, SHTN1, SIGLEC6, SIGLECL1, SIRT6, SKAP2, SKIC2, SKIC3, SKOR1, SLC13A3, SLC16A3, SLC16A8, SLC17A4, SLC22A11, SLC22A3, SLC22A7, SLC25A10, SLC25A11, SLC25A12, SLC25A37, SLC25A45, SLC26A8, SLC27A4, SLC2A8, SLC35D4, SLC35E2B, SLC35F6, SLC35G2, SLC35G5, SLC37A3, SLC37A4, SLC38A11, SLC39A13, SLC39A3, SLC39A8, SLC41A1, SLC44A4, SLC52A1, SLC5A11, SLC68A1, SLC6A17, SLC71A2, SLC7A6, SLC9C2, SLF2, SLX1B, SLX4, SLX9, SMAD3, SMARCAD1, SMARCD1, SMARCD2, SMCO4, SMIM22, SMIM29, SMIM30, SMPD2, SMPD3, SNAPC5, SNF8, SNRK, SNRPC, SNRPD2, SNTG2, SNU13, SNUPN, SNX15, SNX19, SNX24, SNX32, SOX11, SOX2, SOX7, SP1, SP2, SP4, SP6, SPAG7, SPATA18, SPESP1, SPHKAP, SPI1, SPN, SPNS1, SPRYD4, SRA1, SRGAP3, SRR, SS18L2, SSBP2, SSBP3, SSH2, STAG1, STARD10, STARD6, STAT3, STAU2, STIMATE, STK24, STK33, STK36, STRA6, STRADA, STRBP, STX17, STX19, STX1B, STX4, STYX, STYXL1, SUFU, SUGP1, SULT1A1, SULT1A2, SULT1A3, SULT1A4, SUOX, SV2C, SYNGR1, SYPL2, TAC3, TACO1, TAF11, TAF13, TAOK2, TAP1, TAPBP, TAS1R3, TBC1D10B, TBKBP1, TBX15, TBX6, TCAIM, TCF19, TCF24, TCF7L2, TCP11, TCTN2, TDRD9, TEAD3, TEFM, TEPSIN, TESK2, TESMIN, TEX10, TEX264, TEX29, TEX38, TFAP2B, TFPI2, THAP3, THBS3, THOP1, TIGD2, TIPIN, TLCD3B, TM6SF2, TMED1, TMED6, TMEM106C, TMEM115, TMEM151A, TMEM158, TMEM161B, TMEM163, TMEM18, TMEM219, TMEM225B, TMEM52, TMEM59L, TMEM60, TMEM69, TMIGD1, TMOD2, TMOD3, TMUB2, TNFRSF14, TNKS, TNN, TNRC6B, TNXB, TOB2, TOE1, TOMM40, TOP6BL, TP53BP1, TP53I13, TP53I3, TP53INP2, TPCN1, TPO, TRA2B, TRAF3, TRAIP, TRAP1, TRIM15, TRIM32, TRIM35, TRIM38, TRIM47, TRIM66, TRIM72, TRIM73, TRIM74, TRIM8, TRIOBP, TRIP12, TRMT5, TRMT61A, TRMT61B, TRUB2, TSHZ2, TSPAN4, TSPO2, TSSK6, TTBK1, TTC17, TTC19, TTC34, TTC8, TTI2, TTLL4, TTLL6, TUBA1C, TUBG2, TUBGCP4, TUFM, TUFT1, TULP1, TUT7, TXNL4B, TYW3, TYW5, UBA7, UBALD1, UBAP1, UBASH3B, UBE2D3, UBE2E3, UBE2R2, UBE2W, UBE2Z, UBE3B, UBN1, UBN2, UBQLN4, UBR2, UBXN6, ULK3, UNC119B, UNC13D, UNC79, UQCC2, UQCRC1, URI1, URM1, USP17L2, USP17L7, USP19, USP35, USP37, USP38, USP45, USP49, USP6, UTP4, VAC14, VARS2, VASH2, VAT1, VCL, VDAC2, VGLL3, VHL, VIL1, VIPR1, VIRMA, VIT, VKORC1, VPS11, VPS29, VPS33A, VPS35L, VPS37D, VRK2, VSIG10L, VSX1, VWC2, VXN, WBP1L, WDPCP, WDR37, WDR43, WDR55, WHR1, WIPF2, WNT10B, WNT5B, WWP1, WWP2, XKR6, XPO6, XRCC3, XRCC6, XRN2, XXYLT1, XYLB, YEATS2, YEATS4, YIPF7, YJEFN3, YPEL3, YWHAB, YWHAZ, YY1AP1, ZBED4, ZBTB35, ZBTB7B, ZBTB9, ZC3H7B, ZC3HAV1, ZCCHC4, ZCCHC8, ZCCHC9, ZCWPW1, ZDBF2, ZDHHC19, ZDHHC2, ZDHHC24, ZDHHC3, ZDHHC8, ZFHX4, ZFP41, ZFP64, ZFYVE1, ZFYVE21, ZKSCAN5, ZKSCAN7, ZKSCAN8, ZMAT2, ZMIZ2, ZMYND10, ZNF101, ZNF14, ZNF142, ZNF19, ZNF232, ZNF26, ZNF322, ZNF35, ZNF408, ZNF501, ZNF502, ZNF507, ZNF513, ZNF521, ZNF536, ZNF574, ZNF597, ZNF605, ZNF629, ZNF646, ZNF654, ZNF664, ZNF668, ZNF747, ZNF76, ZNF764, ZNF785, ZNF839, ZNF852, ZNHIT3, ZRANB3, ZSCAN21, ZSCAN23, ZSCAN29, ZSCAN31, ZSWIM7, ZZZ3
Column: 41598_2022_26572_MOESM2_ESM.xlsx-Supplemental_Table_6-Unnamed_1
Caption: tested the association between 263,683 genes’ expression and birthweight z-score (Fig. 1; Supplementary Table **S1**)  Supplementary Information 2

Genes (835): ABCB6, ABCF3, ABHD1, ABHD15, ABHD17C, ACE, ACOT1, ACOT4, ACYP2, ADAMTSL4, ADARB1, ADCY6, ADD1, ADPGK, AGBL4, AGER, AHSP, AKIP1, AKIRIN1, AKTIP, ALDH2, ALDH6A1, ALG3, ALKAL2, AMFR, AMHR2, AMT, ANGPTL1, ANKRD10, ANKRD26, ANKRD29, ANKS1A, ANO3, AP1G1, AP2A2, AP3B1, APC, APH1A, APOBR, ARHGAP1, ARIH2, ARPC1A, ASCC3, ASCL2, ASIC1, ASIC3, ASIP, ASPM, ASTE1, ASTN1, ATF4, ATL3, ATP2A2, ATP5MC2, ATP5MF, ATP6V0A2, ATXN1L, ATXN2L, ATXN3, BAIAP3, BANF1, BAP1, BCDIN3D, BCL2L13, BCL7A, BCL7C, BEND7, BGLAP, BKGD, BLOC1S1, BLOC1S3, BMPR1A, BORCS7, BRAP, BRINP1, BRWD1, BSN, BTN2A2, BUD13, C18orf54, C1QA, C1QBP, C1QTNF12, C3orf62, C5orf47, C6orf15, C6orf58, CAD, CADM1, CALCOCO2, CAMK1G, CAMKMT, CAMTA1, CASKIN1, CBLC, CBX4, CCDC47, CCDC68, CCDC93, CCL19, CCL24, CCL28, CCM2, CCNL1, CCNT2, CCS, CCT3, CDH3, CDH7, CDIP1, CDK11A, CEND1, CENPP, CEP20, CEP295NL, CFAP276, CFAP73, CFB, CHMP6, CHPF, CHST8, CIB4, CIP2A, CISD2, CIZ1, CKAP5, CLCN2, CLDN9, CLEC18B, CLIC1, CLN6, CNGB3, CNNM2, CNPY4, CNRIP1, COBLL1, COL16A1, COMMD10, COMMD3, COMP, COPG2, COX14, COX8C, CPD, CPNE3, CPXM1, CREB1, CRLF1, CRYBA1, CSNK1G3, CSRNP3, CST7, CTBP2, CTF1, CTSF, CTTN, CUEDC1, CXXC5, CYP17A1, CYP19A1, CYP3A5, CYP46A1, DAG1, DCAF12, DCST2, DDAH2, DDR1, DHX8, DIABLO, DIS3L, DMWD, DNAH1, DNAJC11, DNAJC5G, DOCK3, DPY19L4, DPYD, DPYS, DRC10, DRC2, DTNB, DUS1L, DUSP26, DUSP29, DUSP7, DZIP1, EDEM2, EFEMP1, EFNA5, EIF5, ELMO3, ELP6, EMILIN1, ENDOV, ENPP5, ENTPD4, ERCC8, ERI2, ERP44, ETF1, ETS2, ETV5, FAAH, FAF1, FAM131A, FAM169A, FAM178B, FAM184A, FAM216A, FAM219B, FAM222B, FAM43A, FAM53C, FANCL, FBRS, FBXL15, FBXL4, FBXO21, FEM1B, FER, FERMT1, FHIP1A, FIGNL1, FKBP8, FKBPL, FKRP, FNDC5, FNTA, FOXG1, FPGT, FSHR, FUS, FZD2, GALK1, GATA4, GATD1, GBA1, GBF1, GBX2, GDE1, GGT7, GINS1, GIPC3, GIT1, GLB1L, GLRX, GNAT1, GNB1, GNB2, GNL1, GOLPH3L, GPC1, GPI, GPN1, GPR137, GPR62, GPS1, GRAMD2A, GRIA1, GRIK2, GRM4, GSDMA, GSTM2, GTF2H1, GTF2IRD2B, GYG1, H1-2, H1-6, H2AC11, H2AZ2, H2BC15, H2BC5, HACD2, HBQ1, HCRTR1, HEG1, HHLA2, HINFP, HIP1, HIP1R, HLA-DMB, HLA-DPB1, HLA-DQA1, HLA-DQB1, HLA-DRB1, HLA-E, HMGA1, HOGA1, HOMER3, HOXA4, HOXB4, HOXB5, HOXB7, HPCA, HPD, HRAS, HSPA1L, HTR3C, HYPK, ICA1L, ICAM1, IER3IP1, IFT27, IGDCC4, IGF1R, IGF2BP1, IHO1, IK, IL12RB1, IL1R2, IL20RB, IL32, IL34, IMP3, INKA2, INPP5K, INSL3, INSYN1, INTS11, IQGAP2, IRF7, IRX3, ISLR2, ITGA11, ITIH3, JPT2, KAT7, KCNB2, KCNJ11, KCNJ3, KCNN3, KCTD8, KDM1A, KDM2B, KHDC1L, KHDRBS1, KIF2C, KIF3B, KLC2, KLF1, KLHDC10, KLHL17, KLHL21, KLHL27, KLHL5, KMT5A, KPNA2, KRTAP10-6, KRTAP12-2, KRTAP12-3, KRTAP17-1, KXD1, KYNU, LACTBL1, LAMA3, LAMTOR5, LCMT2, LCN2, LEO1, LFNG, LIMD1, LMAN1, LPAR2, LPAR3, LRCOL1, LRFN2, LRP1B, LRP3, LRRC25, LRRC41, LRRC56, LRRC8A, LSM12, LSM7, LST1, LYPD2, LYRM4, LYSMD2, LYSMD3, LZTS2, MACF1, MAK16, MALRD1, MAML3, MANBAL, MAP1LC3B2, MAP3K7CL, MAP4K2, MAPDA, MAPK8IP3, MARK2, MASP2, MAST1, MASTL, MCPH1, MCRS1, MDFIC, ME1, MED20, MEF2C, MEI1, MEN1, MFAP1, MGA, MIB2, MICB, MIDEAS, MINK1, MMP19, MMP23B, MMP24, MRAS, MRGPRD, MRGPRF, MRM2, MRPL28, MRPL38, MRTFA, MTCL3, MTERF2, MUC21, MUC6, MYADML2, MYBPHL, MYH15, MYO5C, NAALADL1, NADK, NANP, NASP, NBEAL2, NBR1, NCAN, NCAPG, NCK1, NCKIPSD, NCOR1, NDN, NDST2, NDUFA13, NDUFAF1, NDUFAF3, NDUFS5, NEK5, NEK8, NEURL1, NEXN, NFAM1, NFIL3, NFKBIL1, NFS1, NFU1, NHSL3, NINJ2, NIP7, NISCH, NKAPL, NLRX1, NME4, NNAT, NOL4L, NOLC1, NOTCH4, NOXA1, NPAS4, NPLOC4, NPRL2, NPW, NQO1, NRAP, NRBF2, NRBP2, NRM, NRN1, NSUN3, NUDT3, NUP160, NUP210, OBSL1, OLFM4, OPN4, OR1L8, OR2B8, ORAI3, OTX1, OVOL1, OXER1, PABPC1L, PALS2, PAM16, PAN2, PARD6A, PAX4, PBX3, PBXIP1, PCDHGC5, PCGF5, PCMTD2, PCNX3, PDCD11, PDE2A, PDE4A, PDE6B, PDE6D, PDILT, PDZD7, PDZRN4, PELI3, PEPD, PFN4, PGAM5, PHC2, PHETA1, PHF13, PHKG2, PHRF1, PIAS1, PIGF, PIH1D2, PIK3R2, PIP5K1C, PJA2, PKMYT1, PKP1, PLAAT5, PLB1, PLCB3, PLCB4, PLCH2, PLCZ1, PLEKHA5, PLEKHN1, PLXNB1, PNMA8A, PNPO, POLA2, POLR1C, POM121, POU2F2, PPFIA3, PPL, PPM1K, PPP1R18, PPP1R35, PPP4C, PPRC1, PRDX6, PRKAG1, PRKAG3, PRKCB, PRKN, PRPF38B, PRPF40B, PRR3, PRRT1, PRRT2, PRSS16, PRSS55, PRUNE1, PSD2, PSMB9, PSMD3, PSME3, PSRC1, PTAFR, PTCD1, PTK2B, PTPMT1, PTPRN, PUS1, PYGB, PYGM, QPRT, QRICH1, RAB24, RAB2A, RAB5B, RALY, RALYL, RAMAC, RANGAP1, RAP2A, RAPGEFL1, RASL11B, RASSF1, RBBP6, RBM12B, RBM5, RBPMS2, RCAN2, RCN1, RCOR2, RDH5, REEP2, REEP5, REG1B, RELB, RETNLB, REV1, REXO1, REXO5, RGP1, RGPD1, RGS19, RILPL1, RILPL2, RIMS1, RIN1, RITA1, RND2, RNF103, RNF122, RNF146, RNF19B, RNPEP, RPGRIP1L, RPL12, RPL5, RPP25L, RPUSD1, RSRC1, S100PBP, SACK1F, SAPCD1, SAR1B, SCAMP4, SCAND1, SCAPER, SEC22C, SELENOI, SELENOP, SEMA6D, SEMA7A, SENP2, SENP3, SEPHS2, SEPTIN1, SEPTIN3, SERPINA1, SERPINF1, SF3B6, SGSM3, SH2B3, SHISA5, SIGLEC6, SIGLECL1, SIRT6, SKAP2, SKIC3, SLC13A3, SLC16A3, SLC16A8, SLC22A11, SLC22A7, SLC25A10, SLC25A11, SLC25A45, SLC26A8, SLC2A8, SLC37A3, SLC38A11, SLC39A3, SLC39A8, SLC6A17, SLC71A2, SLF2, SLX9, SMARCAD1, SMARCD1, SMARCD2, SMIM30, SMPD2, SNAPC5, SNRK, SNTG2, SNUPN, SNX24, SOX11, SOX2, SP2, SP4, SPAG7, SPATA18, SPESP1, SPHKAP, SPN, SRA1, SRGAP3, SS18L2, SSBP2, STAG1, STARD10, STAU2, STRA6, STRBP, SUGP1, SULT1A3, SULT1A4, SV2C, SYNGR1, TAC3, TACO1, TAF13, TAS1R3, TBKBP1, TBX15, TCAIM, TCF24, TCF7L2, TCP11, TCTN2, TDRD9, TEFM, TEPSIN, TESK2, TESMIN, TEX38, TFPI2, THAP3, THOP1, TIGD2, TM6SF2, TMED1, TMEM106C, TMEM115, TMEM161B, TMEM163, TMEM59L, TMEM69, TMIGD1, TMUB2, TOB2, TOE1, TOMM40, TOP6BL, TP53I13, TP53I3, TPCN1, TPO, TRA2B, TRIM15, TRIM32, TRIM35, TRIM38, TRIM74, TRIM8, TRIP12, TRMT5, TSHZ2, TSPO2, TTBK1, TTC17, TTC34, TTC8, TTI2, TUBA1C, TUBGCP4, TUFT1, TUT7, TYW3, UBALD1, UBAP1, UBASH3B, UBE2E3, UBE2R2, UBN2, UBQLN4, ULK3, UNC119B, UQCRC1, URI1, USP19, USP35, USP38, USP45, USP6, VAC14, VASH2, VAT1, VGLL3, VHL, VIL1, VIPR1, VIT, VPS33A, VRK2, VSIG10L, VWC2, VXN, WDR37, WDR43, WIPF2, WNT10B, WNT5B, WWP1, XPO6, XRCC6, XRN2, YEATS2, YEATS4, YIPF7, YY1AP1, ZBED4, ZBTB35, ZC3H7B, ZC3HAV1, ZCCHC9, ZDHHC19, ZDHHC2, ZDHHC24, ZDHHC3, ZDHHC8, ZFYVE1, ZKSCAN8, ZMAT2, ZMYND10, ZNF19, ZNF26, ZNF35, ZNF513, ZNF521, ZNF536, ZNF574, ZNF597, ZNF629, ZNF654, ZNF747, ZNF764, ZNF785, ZNF852, ZRANB3, ZSCAN21, ZSCAN29, ZSCAN31, ZZZ3
Column: 41598_2022_26572_MOESM2_ESM.xlsx-Supplemental_Table_7-Supplementary_Table_S7_Genes_Where_Expression_Was_Significantly_Associated_With_Adult_BMI_in_a_Single_Tissue
Caption: tested the association between 263,683 genes’ expression and birthweight z-score (Fig. 1; Supplementary Table **S1**)  Supplementary Information 2

Genes (833): ABCB6, ABCF3, ABHD1, ABHD15, ABHD17C, ACE, ACOT1, ACOT4, ACYP2, ADAMTSL4, ADARB1, ADCY6, ADD1, ADPGK, AGBL4, AGER, AHSP, AKIP1, AKIRIN1, AKTIP, ALDH2, ALDH6A1, ALG3, ALKAL2, AMFR, AMHR2, AMT, ANGPTL1, ANKRD10, ANKRD26, ANKRD29, ANKS1A, ANO3, AP1G1, AP2A2, AP3B1, APC, APH1A, APOBR, ARHGAP1, ARIH2, ARPC1A, ASCC3, ASCL2, ASIC1, ASIC3, ASIP, ASPM, ASTE1, ASTN1, ATF4, ATL3, ATP2A2, ATP5MC2, ATP5MF, ATP6V0A2, ATXN1L, ATXN2L, ATXN3, BAIAP3, BANF1, BAP1, BCDIN3D, BCL2L13, BCL7A, BCL7C, BEND7, BGLAP, BKGD, BLOC1S1, BLOC1S3, BMPR1A, BORCS7, BRAP, BRINP1, BRWD1, BSN, BTN2A2, BUD13, C18orf54, C1QA, C1QBP, C1QTNF12, C3orf62, C5orf47, C6orf15, C6orf58, CAD, CADM1, CALCOCO2, CAMK1G, CAMKMT, CAMTA1, CASKIN1, CBLC, CBX4, CCDC47, CCDC68, CCDC93, CCL19, CCL24, CCL28, CCM2, CCNL1, CCNT2, CCS, CCT3, CDH3, CDH7, CDIP1, CDK11A, CEND1, CENPP, CEP20, CFAP276, CFAP73, CFB, CHMP6, CHPF, CHST8, CIB4, CIP2A, CISD2, CIZ1, CKAP5, CLCN2, CLDN9, CLEC18B, CLIC1, CLN6, CNGB3, CNNM2, CNPY4, CNRIP1, COBLL1, COL16A1, COMMD10, COMMD3, COMP, COPG2, COX14, COX8C, CPD, CPNE3, CPXM1, CREB1, CRLF1, CRYBA1, CSNK1G3, CSRNP3, CST7, CTBP2, CTF1, CTSF, CTTN, CUEDC1, CXXC5, CYP17A1, CYP19A1, CYP3A5, CYP46A1, DAG1, DCAF12, DCST2, DDAH2, DDR1, DHX8, DIABLO, DIS3L, DMWD, DNAH1, DNAJC11, DNAJC5G, DOCK3, DPY19L4, DPYD, DPYS, DRC10, DRC2, DTNB, DUS1L, DUSP26, DUSP29, DUSP7, DZIP1, EDEM2, EFEMP1, EFNA5, EIF5, ELMO3, ELP6, EMILIN1, ENDOV, ENPP5, ENTPD4, ERCC8, ERI2, ERP44, ETF1, ETS2, ETV5, FAAH, FAF1, FAM131A, FAM169A, FAM178B, FAM184A, FAM216A, FAM219B, FAM222B, FAM43A, FAM53C, FANCL, FBRS, FBXL15, FBXL4, FBXO21, FEM1B, FER, FERMT1, FHIP1A, FIGNL1, FKBP8, FKBPL, FKRP, FNDC5, FNTA, FOXG1, FPGT, FSHR, FUS, FZD2, GALK1, GATA4, GATD1, GBA1, GBF1, GBX2, GDE1, GGT7, GINS1, GIPC3, GIT1, GLB1L, GLRX, GNAT1, GNB1, GNB2, GNL1, GOLGA7B, GOLPH3L, GPC1, GPI, GPN1, GPR137, GPR62, GPS1, GRAMD2A, GRIA1, GRIK2, GRM4, GSDMA, GSTM2, GTF2H1, GTF2I, GTF2IRD2B, GYG1, H1-2, H1-6, H2AC11, H2AZ2, H2BC15, H2BC5, HACD2, HBQ1, HCRTR1, HEG1, HHLA2, HINFP, HIP1, HIP1R, HLA-DMB, HLA-DPB1, HLA-DQA1, HLA-DQB1, HLA-DRB1, HLA-E, HMGA1, HOGA1, HOMER3, HOMEZ, HOXA4, HOXB4, HOXB5, HOXB7, HPCA, HPD, HRAS, HSPA1L, HTR3C, HYPK, ICA1L, ICAM1, IER3IP1, IFT27, IGDCC4, IGF1R, IGF2BP1, IHO1, IK, IL12RB1, IL1R2, IL20RB, IL32, IL34, IMP3, INKA2, INPP5K, INSL3, INSYN1, INTS11, IQGAP2, IRF7, IRX3, ISLR2, ITGA11, ITIH3, KAT7, KCNB2, KCNJ11, KCNJ3, KCNN3, KCTD8, KDM1A, KDM2B, KHDC1L, KHDRBS1, KIF2C, KIF3B, KLC2, KLF1, KLF14, KLHDC10, KLHL17, KLHL21, KLHL27, KLHL5, KMT5A, KPNA2, KRTAP10-6, KRTAP12-2, KRTAP12-3, KRTAP17-1, KXD1, KYNU, LACTBL1, LAMA3, LAMTOR5, LCMT2, LCN2, LEO1, LFNG, LIMD1, LMAN1, LPAR2, LPAR3, LRCOL1, LRFN2, LRP1B, LRP3, LRRC25, LRRC41, LRRC56, LRRC8A, LSM12, LSM7, LST1, LYPD2, LYRM4, LYSMD2, LYSMD3, LZTS2, MACF1, MAK16, MALRD1, MAML3, MANBAL, MAP3K7CL, MAP4K2, MAPDA, MAPK8IP3, MARK2, MASP2, MAST1, MASTL, MCPH1, MCRS1, MDFIC, ME1, MED20, MEF2C, MEI1, MEN1, MFAP1, MGA, MIB2, MICB, MIDEAS, MINK1, MMP19, MMP23B, MMP24, MRAS, MRGPRD, MRGPRF, MRM2, MRPL28, MRPL38, MRTFA, MTCL3, MTERF2, MUC21, MUC6, MYADML2, MYBPHL, MYH15, MYO5C, NAALADL1, NADK, NANP, NASP, NBEAL2, NBR1, NCAN, NCAPG, NCK1, NCKIPSD, NCOR1, NDN, NDST2, NDUFA13, NDUFAF1, NDUFAF3, NDUFS5, NEK5, NEK8, NEURL1, NEXN, NFAM1, NFIL3, NFKBIL1, NFS1, NFU1, NHSL3, NINJ2, NIP7, NISCH, NKAPL, NLRX1, NME4, NNAT, NOL4L, NOLC1, NOTCH4, NOXA1, NPAS4, NPLOC4, NPRL2, NPW, NQO1, NRAP, NRBF2, NRBP2, NRM, NRN1, NSUN3, NUDT3, NUP160, NUP210, OBSL1, OLFM4, OPN4, OR1L8, OR2B8, ORAI3, OTX1, OVOL1, OXER1, PABPC1L, PAM16, PAN2, PARD6A, PAX4, PBX3, PBXIP1, PCDHGC5, PCGF5, PCMTD2, PCNX3, PDCD11, PDE2A, PDE4A, PDE6B, PDE6D, PDILT, PDZD7, PDZRN4, PELI3, PEPD, PFN4, PGAM5, PHC2, PHETA1, PHF13, PHKG2, PHRF1, PIAS1, PIGF, PIH1D2, PIK3R2, PIP5K1C, PJA2, PKMYT1, PKP1, PLAAT5, PLB1, PLCB3, PLCB4, PLCH2, PLCZ1, PLEKHA5, PLEKHN1, PLXNB1, PMS2, PNMA8A, PNPO, POLA2, POLR1C, POM121, POU2F2, PPFIA3, PPL, PPM1K, PPP1R18, PPP1R35, PPP4C, PPRC1, PRDX6, PRKAG1, PRKAG3, PRKCB, PRKN, PRPF38B, PRPF40B, PRR3, PRRT1, PRRT2, PRSS16, PRSS55, PRUNE1, PSD2, PSMB9, PSMD3, PSME3, PSRC1, PTAFR, PTCD1, PTK2B, PTPMT1, PTPRN, PUS1, PYGB, PYGM, QPRT, QRICH1, RAB24, RAB2A, RAB5B, RALY, RALYL, RAMAC, RANGAP1, RAP2A, RAPGEFL1, RASL11B, RASSF1, RBBP6, RBM12B, RBM5, RBPMS2, RCAN2, RCN1, RCOR2, RDH5, REEP2, REEP5, REG1B, RELB, RETNLB, REV1, REXO1, RGP1, RGPD1, RGS19, RILPL1, RILPL2, RIMS1, RIN1, RITA1, RND2, RNF103, RNF122, RNF146, RNF19B, RNPEP, RPGRIP1L, RPL12, RPL5, RPP25L, RPUSD1, RSRC1, S100PBP, SACK1F, SAPCD1, SAR1B, SCAMP4, SCAND1, SCAPER, SEC22C, SELENOI, SELENOP, SEMA6D, SEMA7A, SENP2, SENP3, SEPHS2, SERPINA1, SERPINF1, SF3B6, SGSM3, SH2B3, SHISA5, SIGLEC6, SIGLECL1, SIRT6, SKAP2, SKIC3, SLC13A3, SLC16A3, SLC16A8, SLC22A11, SLC22A7, SLC25A10, SLC25A11, SLC25A45, SLC26A8, SLC2A8, SLC37A3, SLC38A11, SLC39A3, SLC39A8, SLC6A17, SLC71A2, SLF2, SLX9, SMARCAD1, SMARCD1, SMARCD2, SMIM30, SMPD2, SNAPC5, SNRK, SNTG2, SNUPN, SNX24, SOX11, SOX2, SP2, SP4, SPAG7, SPATA18, SPESP1, SPHKAP, SPN, SRA1, SRGAP3, SS18L2, SSBP2, STAG1, STARD10, STAU2, STRA6, STRBP, SUGP1, SULT1A3, SULT1A4, SV2C, SYNGR1, TAC3, TACO1, TAF13, TAS1R3, TBKBP1, TBX15, TCAIM, TCF24, TCF7L2, TCP11, TCTN2, TDRD9, TEFM, TEPSIN, TESK2, TESMIN, TEX38, TFPI2, THAP3, THOP1, TIGD2, TM6SF2, TMED1, TMEM106C, TMEM115, TMEM161B, TMEM163, TMEM59L, TMEM69, TMIGD1, TMUB2, TOB2, TOE1, TOMM40, TOP6BL, TP53I13, TP53I3, TPCN1, TPO, TRA2B, TRIM15, TRIM32, TRIM35, TRIM38, TRIM74, TRIM8, TRIP12, TRMT5, TSHZ2, TSPO2, TTBK1, TTC17, TTC34, TTC8, TTI2, TUBA1C, TUBGCP4, TUFT1, TUT7, TYW3, UBALD1, UBAP1, UBASH3B, UBE2E3, UBE2R2, UBN2, UBQLN4, ULK3, UNC119B, UQCRC1, URI1, USP19, USP35, USP38, USP45, USP6, VAC14, VASH2, VAT1, VGLL3, VHL, VIL1, VIPR1, VIT, VPS33A, VRK2, VSIG10L, VWC2, VXN, WDR37, WDR43, WIPF2, WNT10B, WNT5B, WWP1, XPO6, XRCC6, XRN2, YEATS2, YEATS4, YIPF7, YY1AP1, ZBED4, ZBTB35, ZC3H7B, ZC3HAV1, ZCCHC9, ZDHHC19, ZDHHC2, ZDHHC24, ZDHHC3, ZDHHC8, ZFYVE1, ZKSCAN8, ZMAT2, ZMYND10, ZNF19, ZNF26, ZNF35, ZNF513, ZNF521, ZNF536, ZNF574, ZNF597, ZNF629, ZNF654, ZNF747, ZNF764, ZNF785, ZNF852, ZRANB3, ZSCAN21, ZSCAN29, ZSCAN31, ZZZ3
Column: 41598_2022_26572_MOESM2_ESM.xlsx-Supplemental_Table_7-Unnamed_1
Caption: tested the association between 263,683 genes’ expression and birthweight z-score (Fig. 1; Supplementary Table **S1**)  Supplementary Information 2

Paper: PMC9822919 (part 2 of 3)
